Paper: PMC5332957
Gene lists read by software from the paper's tables and supplementary files (Rummagene). Names were converted to human gene symbols, whatever the organism studied; row order is not kept.

Column: brainsci-07-00014.nxml--Gene_Symbol
Caption: the three sets of gene comparisons. Full name of the genes were provided in **Appendix Table A2**  Top 10 scored Genes in LINCS reportVPS28PROCRCHMP2AMBZNF768RBPJWARS2TBX2MRPS2MAP3K14SMARCE1AHRRGPX7ATP5F1CALRGPR110ELF4FGFR1F7AHRUBE2L6PAFAH1B3JUNBRYKARG1ZNF324ATP5D
Genes (27): ADGRF1, AHR, AHRR, ARG1, ATP5F1D, ATP5PB, CALR, CHMP2A, ELF4, F7, FGFR1, GPX7, JUNB, MAP3K14, MB, MRPS2, PAFAH1B3, PROCR, RBPJ, RYK, SMARCE1, TBX2, UBE2L6, VPS28, WARS2, ZNF324, ZNF768
